Paper: PMC11802438
Source: Rummagene, which extracts columns of genes from supplementary tables. Genes are given as human symbols even where the study used another organism, and not in the table's order.

Column: fonc-14-1536406.nxml-Table_1-ID; fonc-14-1536406.nxml-Table_1-Symbol
Genes (8): TIPARP, NANOS1, FAM117A, ZNF394, BTG2, SIAH2, NPY1R, HHEX
